Paper: PMC7498599 (part 16 of 24)
Source: Rummagene, which extracts columns of genes from supplementary tables. Genes are given as human symbols even where the study used another organism, and not in the table's order.

Column: 41467_2020_18508_MOESM11_ESM.xlsx-8cell_NFY-Unnamed_3
Caption: they translocate into the nucleus at the early 1-cell stage in mice39 and the 4-to-**8**  Supplementary Data 8
Genes (1976): AAMP, AARS1, AARS2, AASDHPPT, AASS, ABAT, ABCB1, ABCB6, ABCC1, ABHD12, ABHD17B, ABHD4, ABTB2, ACACA, ACACB, ACAD10, ACAP2, ACAT2, ACBD4, ACBD7, ACOT1, ACOT2, ACTL6A, ACTN1, ACTN3, ACTR3B, ACTR3C, ACVR2A, ACYP1, ADAM9, ADAMTS17, ADARB2, ADGRG7, ADIPOQ, ADISSP, ADK, ADNP2, AFMID, AGAP2, AGFG2, AGO4, AGPAT5, AGR2, AGRN, AIFM1, AIMP2, AIP, AIRIM, AJAP1, AK2, AK4, AKAP7, AKIP1, AKR1B1, AKT1S1, AKTIP, ALAD, ALDH16A1, ALDH1A1, ALDH1B1, ALDH3A2, ALDH4A1, ALDH6A1, ALG3, ALG9, ALKBH2, ALKBH6, ALPK2, ALPK3, AMD1, AMER1, ANAPC15, ANKRD12, ANKRD16, ANKRD27, ANKRD37, ANKRD39, ANKRD44, ANKRD54, ANKRD9, ANKS3, ANXA9, AP2A1, AP3M1, AP3M2, AP4B1, APH1A, APOO, APPL1, ARAF, ARHGAP11A, ARHGAP11B, ARHGAP17, ARHGAP21, ARHGAP26, ARHGAP29, ARHGAP33, ARHGAP5, ARHGEF10, ARHGEF5, ARID4A, ARL16, ARL17A, ARL17B, ARL2, ARL2BP, ARL4D, ARL6IP6, ARLN, ARMC1, ARNT, ARRB1, ARRDC1, ARRDC4, ARSK, ARVCF, ASB15, ASF1A, ASF1B, ASPHD1, ASPM, ASPSCR1, ATF4, ATF7IP, ATF7IP2, ATG2A, ATG4C, ATOSB, ATP1B3, ATP6AP1, ATP6V1E2, ATP8B3, AURKA, AURKB, AVPI1, B3GALNT2, B3GALT6, B4GALNT4, B9D2, BABAM1, BACC1, BAD, BAHD1, BAIAP2, BAMBI, BCAS3, BCAT2, BCKDHB, BCL2L1, BCL2L11, BCL7B, BCLAF3, BDH1, BEND3, BEND5, BHLHE22, BICRAL, BLCAP, BLOC1S1, BLOC1S3, BMAL1, BMP8A, BMP8B, BMPER, BMX, BNIP3L, BOD1L1, BOLA3, BOLL, BORA, BORCS8, BORCS8-MEF2B, BRAP, BRCA1, BRD2, BRD8, BRIP1, BRMS1L, BTBD3, BTN2A2, BUB1B, BUB1B-PAK6, BUD23, C10orf143, C12orf43, C14orf93, C18orf54, C1GALT1C1, C1orf54, C22orf39, C2orf69, C2orf76, C3orf18, C4orf17, C4orf46, C6orf62, C9orf50, C9orf85, CABIN1, CABLES2, CABS1, CACNA1G, CADM1, CALU, CAMKK1, CANX, CAPN1, CARMIL1, CASP2, CASP6, CASZ1, CAT, CATSPER2, CBLN1, CBX5, CBX8, CBY2, CCDC116, CCDC126, CCDC159, CCDC182, CCDC186, CCDC191, CCDC27, CCDC60, CCDC61, CCDC66, CCDC77, CCDC82, CCDC88C, CCHCR1, CCL28, CCN2, CCNA1, CCNA2, CCNB1, CCND1, CCNF, CCNG1, CCNI, CCNJ, CCNJL, CCNYL1, CCT4, CCT6A, CCT6B, CCT7, CD164, CD200R1, CD200R1L, CD5L, CDA, CDC23, CDC25A, CDC25C, CDC42EP2, CDC45, CDC6, CDC73, CDCA2, CDCA8, CDH1, CDH18, CDH20, CDH3, CDH6, CDH9, CDK2AP2, CDK5RAP3, CDKL5, CDKN1C, CDKN3, CDNF, CDS2, CELF6, CELSR3, CENPA, CENPF, CENPI, CENPL, CENPM, CENPP, CEP131, CEP20, CEP44, CEP55, CEP57, CEP68, CEP89, CERS6, CETN2, CFAP119, CFAP161, CFAP20DC, CFAP36, CFAP43, CFAP90, CGGBP1, CGRRF1, CHAC1, CHCHD3, CHCHD5, CHD1, CHEK2, CHKB, CHLSN, CHRNA3, CHST14, CHTF18, CHURC1-FNTB, CIART, CIB1, CIC, CIDEB, CIRBP, CITED4, CKM, CKS2, CLEC16A, CLPTM1, CLSPN, CLTA, CLXN, CMA1, CNBP, CNDP2, CNN3, CNNM2, CNOT1, CNOT3, CNPY3, CNPY4, CNTLN, CNTN1, COIL, COMMD10, COPRS, COPZ1, COQ10B, COQ6, COQ8A, COQ8B, CORO7, CORO7-PAM16, COX14, COX6A2, COX8A, CPEB4, CPNE3, CPT1A, CPTP, CPVL, CREB3L2, CREB5, CREBL2, CREBRF, CREG1, CRIPT, CRKL, CRTAC1, CRY1, CRYBG2, CRYGC, CRYGN, CRYZL1, CSKMT, CSTF1, CTBP2, CTDSPL, CTH, CTNNBL1, CTNS, CTPS1, CTSB, CTSL, CTTNBP2NL, CTU2, CUL3, CUTA, CXorf49, CXorf49B, CXorf58, CYB561D1, CYB5B, CYLD, CYP2J2, CYP2R1, CYP2U1, CYP46A1, CYP4X1, DAAM2, DAG1, DARS2, DBI, DBN1, DBX1, DCAF11, DCAF15, DCAF4, DCAF4L2, DCDC2, DCLRE1B, DCTN5, DCTPP1, DCXR, DDA1, DDIT3, DDR2, DDT, DDTL, DDX18, DDX19A, DDX19B, DDX4, DDX46, DDX49, DDX50, DDX54, DDX55, DDX56, DEDD2, DEK, DEPDC1, DEPDC1B, DERL2, DERL3, DEXI, DGAT1, DGCR2, DHCR7, DHDH, DHRS7B, DHTKD1, DHX38, DHX9, DICER1, DIMT1, DLGAP5, DLX1, DLX3, DLX6, DMAC2, DMRTC2, DNAAF8, DNAAF9, DNAI3, DNAJB1, DNAJB11, DNAJB4, DNAJB5, DNAJC17, DNAJC30, DNAJC4, DNAJC5, DNM2, DOHH, DOK6, DOLPP1, DPEP1, DPF1, DPH2, DPH3, DPH6, DPPA3, DPY19L1, DRC10, DRC3, DSTN, DTL, DTWD2, DUS1L, DUSP19, DUSP23, DUSP26, DUSP28, DUSP6, DXO, DYNC1I1, DYNLRB1, E2F1, E2F7, E2F8, EAF2, EBAG9, EBP, ECE1, ECT2, EDEM1, EDEM3, EEA1, EEF1AKMT4, EEIG1, EFCAB11, EFCAB12, EFNA4, EFNA5, EGLN1, EGR1, EHBP1, EHD1, EHD4, EIF2AK3, EIF3M, EIF4G2, ELAC2, ELAVL1, ELAVL2, ELAVL3, ELK1, ELL2, ELMO1, ELMOD2, ELOVL3, ELOVL4, ELP4, EMC9, EMCN, EML5, EMX2, ENC1, ENO1, ENOPH1, ENOSF1, ENOX2, ENPP4, ENSA, ENTPD7, EOMES, EPAS1, EPB41L5, EPC2, EPHB2, EPHX1, EPHX3, EPOR, ERC2, ERCC8, ERG28, ERICH1, ESRRG, ESYT1, ETF1, ETFA, ETFDH, ETV4, EVI5, EXPH5, EYA3, F8A1, F8A2, F8A3, FAABTP, FAAH, FAAP24, FABP5, FADS2, FAHD1, FAM110A, FAM117A, FAM161B, FAM171A1, FAM204A, FAM20B, FAM221A, FAM3C, FAM76B, FANCL, FANCM, FAR1, FARP2, FASTKD3, FBLN7, FBXL16, FBXO11, FBXO2, FBXO24, FBXO6, FBXO8, FCGR2A, FCGR2B, FCGR2C, FDFT1, FDPS, FDXR, FECH, FER, FEZ2, FGD6, FGFR2, FGGY, FHIP1B, FIBP, FICD, FIS1, FKBP14, FKBP15, FKBP1A, FKBP1B, FKBP1C, FKBP3, FKBP8, FKBPL, FLACC1, FLVCR1, FLYWCH1, FMC1-LUC7L2, FNBP4, FNIP2, FNTB, FOLH1, FOSB, FOXC2, FOXE1, FOXM1, FOXRED1, FPGS, FRMD8, FSTL1, FTL, FUZ, G3BP2, GABRG1, GALNT17, GALR1, GAN, GANAB, GART, GAS2, GAS2L3, GATA6, GATAD2A, GATM, GBA1, GBF1, GBX2, GCA, GCAT, GCDH, GCM1, GDE1, GET1-SH3BGR, GET4, GFPT2, GFRA1, GGNBP2, GIMAP1, GINM1, GINS4, GLB1L, GLCCI1, GLIS1, GLO1, GLRA3, GLRX5, GLUL, GMPPB, GNA12, GNA14, GNAI2, GNB2, GNG4, GNL1, GOLGA3, GOLPH3L, GOLT1B, GORAB, GOT1, GOT2, GPC3, GPC4, GPN1, GPR108, GPR137, GPR137C, GPR155, GPR3, GPR39, GPX4, GRAMD2A, GRAMD2B, GRHL1, GRHL2, GSK3B, GSTM4, GSTO1, GTF2E1, GTF2F1, GTF2F2, GTF2H2, GTF2H2C, GTF2I, GTF3C5, GTPBP1, GTSE1, GUCY1B1, GYS1, GZF1, H1-4, H2AB1, H2AB2, H2AB3, H2AC1, H2AC11, H2AC13, H2AC16, H2AC21, H2AC25, H2AJ, H2AX, H2AZ2, H2BC11, H2BC15, H2BC18, H2BC21, H2BC26, H2BC3, H2BC5, H2BW1, H2BW2, H3-3A, H3-4, H3C10, H3C6, H4C3, H4C9, HABP4, HADH, HAGH, HAPLN1, HAUS3, HAUS7, HBA1, HBA2, HBP1, HDAC10, HEATR4, HEMK1, HERC2, HERC5, HESX1, HEXIM1, HEXIM2, HEY1, HEY2, HGH1, HGS, HHAT, HIF3A, HINT2, HIP1, HIPK2, HIRA, HJURP, HJV, HLA-DOB, HLTF, HLX, HMG20A, HMG20B, HMGB2, HMGCR, HMGCS1, HMGN1, HMGN5, HMMR, HMX1, HNRNPA1, HNRNPAB, HNRNPDL, HNRNPK, HNRNPL, HNRNPR, HNRNPUL1, HNRNPUL2, HOMEZ, HOOK1, HORMAD2, HOXB9, HOXC13, HOXC6, HOXC9, HPRT1, HS3ST3B1, HSCB, HSD17B12, HSD17B2, HSD17B7, HSP90B1, HSPA14, HSPA1A, HSPA1B, HSPA1L, HSPA2, HSPA5, HSPA8, HSPA9, HTATIP2, HTR2B, HYAL2, HYCC1, HYKK, HYLS1, HYOU1, IBA57, ID2, ID4, IDH3G, IDI1, IDNK, IER3IP1, IER5, IFFO1, IFI27L2, IFT122, IFT140, IFT20, IFT25, IFT27, IFT74, IGFBPL1, IGSF9B, IHO1, IL1RAP, IL6, IL6ST, ILDR1, ILF2, ILF3, ILKAP, IMMP1L, IMMT, IMP4, INA, ING1, INSIG2, INSM2, INTS1, INTS11, INTS7, INTU, IP6K1, IPO7, IQCB1, IRF1, IRS2, IRS4, ISCA2, ISL1, ISY1, ISY1-RAB43, ITGAE, ITGBL1, ITSN1, IVD, JADE1, JPT1, JRKL, JUN, KANSL1, KANSL1L, KANSL2, KANSL3, KAT6B, KAT7, KATNB1, KBTBD4, KBTBD8, KCNC3, KCNJ10, KCNJ11, KCNJ2, KCNK1, KCNN2, KCNN3, KCNT2, KCTD6, KCTD7, KCTD9, KDM3A, KDM5B, KDM6B, KDM8, KGD4, KHDC3L, KHDRBS2, KHSRP, KIAA1143, KIF11, KIF18A, KIF18B, KIF20A, KIF23, KIF24, KIF2C, KIF4A, KIF5B, KIFBP, KLF11, KLF6, KLF7, KLF9, KLHDC10, KLHDC4, KLHL24, KLHL3, KLHL42, KLK13, KLK7, KLK8, KMT2E, KMT5A, KMT5B, KMT5C, KNTC1, KPNA2, KPNA4, KPNB1, KXD1, LAPTM4A, LARP4B, LBR, LCA5, LCLAT1, LCMT1, LENG1, LFNG, LGALS4, LGALS8, LHX1, LIAS, LIN52, LIPA, LMAN1, LMAN2L, LMLN, LPGAT1, LRCH4, LRP8, LRRC14, LRRC19, LRRC20, LRRC42, LRRC45, LRRC49, LRRC74B, LSM14B, LSM5, LTBP4, LYPD4, LYPD6, LYRM2, LYRM9, MAB21L1, MACO1, MAEA, MAEL, MAML1, MAN1A1, MAN2B1, MAP1A, MAP2K1, MAP3K12, MAP3K3, MAP3K7CL, MAP3K9, MARCKS, MARK3, MASTL, MATCAP1, MAU2, MBD3L2, MBD3L2B, MBD3L3, MBD3L4, MBD3L5, MBD4, MBIP, MBNL2, MCCC1, MCCC2, MCEE, MCM10, MCM3, MCM5, MCM6, MDC1, MECP2, MED13L, MED19, MED29, MED30, MED8, MEFV, MEGF9, MEIOC, MEIS1, METRN, METTL15, METTL27, MEX3C, MFAP5, MFSD11, MFSD12, MIER3, MIIP, MIPEP, MIS12, MKI67, MKRN3, MLEC, MLLT10, MLXIP, MLYCD, MMAB, MMD, MMP13, MMS19, MN1, MOB1A, MOB1B, MOCS1, MON2, MORC2, MOSPD3, MOV10L1, MPC1, MPHOSPH10, MPHOSPH6, MPHOSPH8, MPL, MPND, MPP7, MPZL1, MRGBP, MRPL18, MRPL32, MRPL40, MRPL41, MRPL51, MRPS12, MRPS17, MRPS18B, MSH2, MSH4, MSH5, MSH6, MSL3, MSMO1, MSRB1, MST1R, MSX2, MT-ATP6, MTF2, MTFP1, MTFR2, MTHFD1, MTHFD2, MTMR4, MTO1, MTOR, MTR, MTRR, MVD, MVK, MX1, MXD1, MYBL1, MYO1B, MYO1C, MYO5C, MZT1, NAA10, NAA11, NAA16, NAA60, NABP1, NABP2, NADK2, NAIF1, NANOS1, NAP1L4, NAPA, NARF, NAV2, NBR1, NCAPD2, NCAPD3, NCAPG, NCAPH, NCOA2, NDE1, NDFIP2, NDST2, NDUFA11, NDUFA6, NDUFAF2, NDUFAF8, NDUFS3, NDUFS5, NDUFV3, NEK2, NEK7, NELL2, NETO2, NEUROD4, NFATC2IP, NFE2L1, NFYA, NFYC, NGRN, NHERF1, NHLRC3, NICN1, NIM1K, NIPBL, NKX3-1, NKX6-1, NLK, NLRP9, NMT1, NNT, NOL8, NOP56, NPC2, NPR1, NQO1, NQO2, NR1D1, NR2C2, NR3C2, NRDC, NRG3, NSDHL, NSMCE1, NUAK2, NUBP2, NUCKS1, NUCLEOLIN, NUDC, NUDT16L1, NUDT19, NUDT22, NUMB, NUP210L, NUP214, NUP88, NUS1, NXT1, NXT2, OARD1, OAS2, OAZ1, ODAD3, ODF2, ODF2L, OFD1, OGG1, OGT, OIP5, OLA1, OLIG2, ORC3, ORMDL1, ORMDL2, OS9, OSBP, OSBPL5, OSTF1, OTUD5, OTUD6B, OXSR1, P2RX6, P2RY1, P3R3URF-PIK3R3, P4HB, PABIR2, PACRGL, PACS2, PAF1, PAFAH2, PAICS, PAIP2B, PAK4, PALB2, PALS1, PANK3, PAPOLA, PARD6B, PARP11, PARS2, PATJ, PAX3, PAX4, PAX5, PBX3, PC, PCBP3, PCDH10, PCDH11X, PCDH11Y, PCDH18, PCDH19, PCDH9, PCF11, PCIF1, PCLAF, PCNA, PCNT, PCSK5, PCYT2, PDCD2, PDCD4, PDCD5, PDE1B, PDE3B, PDE4A, PDE4D, PDE9A, PDIA3, PDIA4, PDIA6, PDIK1L, PDK4, PDP1, PDSS1, PDXP, PDZD11, PDZD8, PEAK1, PEDS1, PER1, PER3, PET100, PEX16, PEX2, PFDN6, PFKFB2, PFKFB3, PFKM, PGLYRP3, PGLYRP4, PGM3, PGP, PHB1, PHF1, PHF6, PHKG2, PHLPP2, PHOSPHO1, PHTF2, PIF1, PIGA, PIGF, PIGS, PIH1D1, PIK3C2A, PIK3CB, PIK3R3, PIM2, PIMREG, PIP4P1, PIP5K1A, PIP5KL1, PITPNM1, PITX2, PKD2L1, PKHD1, PKM, PKMYT1, PKP4, PLCD3, PLCG1, PLEKHA8, PLEKHD1, PLEKHF2, PLEKHO2, PLIN5, PLPBP, PLPP1, PMS1, PMS2, PNKP, PNN, PNPLA6, PNPLA7, PNPO, PNRC2, POC1B, POC5, POGZ, POLD2, POLD4, POLDIP3, POLG, POLR1H, POLR3E, POLR3H, POLR3K, POMGNT1, POMT2, PORCN, POU3F3, PPARD, PPAT, PPFIA3, PPFIBP1, PPIB, PPIF, PPIP5K1, PPM1D, PPM1G, PPM1J, PPM1K, PPP1R10, PPP1R3B, PPP1R3C, PPP1R3F, PPP2R5A, PPP2R5D, PPP2R5E, PPP3CA, PPP4C, PPP6R3, PQBP1, PRADC1, PRAME, PRCP, PRDM13, PRDM7, PRDM9, PRKACA, PRKAR1A, PRKCSH, PRMT6, PRMT9, PRNP, PROKR2, PROSER1, PRP4K, PRPF40A, PRPF40B, PRPSAP2, PRR11, PRR15, PRR3, PSAT1, PSMA2, PSMA5, PSMD4, PSME3, PSME3IP1, PSRC1, PSTK, PTCH1, PTMA, PTOV1, PTP4A1, PTPDC1, PTPN1, PTPN18, PTPN6, PTPRR, PWWP2A, PXMP4, PYCR2, QPCTL, QRICH1, QTRT1, QTRT2, RAB1A, RAB2B, RAB39A, RAB3D, RAB40C, RAB6A, RABL3, RAD54B, RALGPS1, RANGRF, RAP2A, RAP2B, RARS2, RASA3, RASSF1, RASSF4, RASSF7, RAVER1, RBL2, RBM10, RBM14, RBM15, RBM27, RBM4, RBM4B, RBM5, RBM8A, RBMXL2, RBMXL3, RBPMS2, RCN2, RCN3, RDH11, REC8, RECK, RECQL, RECQL5, REEP1, RFWD3, RFX7, RFXANK, RGS7BP, RGS9BP, RHBG, RHEB, RHNO1, RHOA, RHOBTB3, RHOF, RHPN1, RIN3, RITA1, RMND5A, RMND5B, RNF13, RNF181, RNF26, RNF38, RNF40, RNF41, RNF6, RNF7, RNFT2, RNPC3, ROGDI, RORB, RP2, RPA3, RPAIN, RPL14, RPL18A, RPL35A, RPLP0, RPLP1, RPLP2, RPN1, RPP38, RPRD2, RPS11, RPS12, RPS16, RPS29, RPS6KA2, RPS6KA5, RPS6KL1, RPUSD1, RPUSD3, RRM2, RRN3, RSPRY1, RSRC2, RSRP1, RSU1, RTL6, RTN2, RTN4, RTRAF, RUBCN, RUFY3, RUMY1, RUMY2, RUMY3, RUMY4, RUNDC3A, RUNDC3B, RUVBL1, RUVBL2, RWDD2A, RWDD4, SACK1D, SAMD4B, SAP130, SAP30BP, SAP30L, SAPCD2, SARS2, SAT1, SAXO6, SBDS, SCAI, SCD, SCFD2, SCIN, SCLY, SCN1A, SDF2L1, SDF4, SEC11A, SEC23B, SEL1L, SELENOO, SELENOS, SENP1, SERPINB5, SERTAD3, SESN3, SETD3, SETMAR, SETX, SEZ6L2, SF1, SFR1, SGIP1, SH2D4B, SH3BGR, SH3D19, SHC3, SHC4, SHE, SHOC2, SHPK, SHROOM3, SIGMAR1, SIK2, SIM1, SIMC1, SIX1, SIX5, SIX6, SKA2, SKAP1, SKOR2, SLAIN1, SLC11A2, SLC12A1, SLC13A4, SLC16A10, SLC16A12, SLC16A13, SLC1A2, SLC1A4, SLC1A5, SLC20A1, SLC25A17, SLC25A25, SLC25A26, SLC25A28, SLC25A29, SLC25A3, SLC25A35, SLC25A37, SLC25A38, SLC25A44, SLC26A6, SLC2A6, SLC2A8, SLC30A1, SLC30A6, SLC30A9, SLC33A1, SLC35G2, SLC39A12, SLC39A9, SLC43A2, SLC46A2, SLC47A2, SLC4A1AP, SLC51A, SLC9A6, SLC9A9, SLC9B2, SLCO4A1, SMAD2, SMAD6, SMAP2, SMC2, SMC5, SMG7, SNAI1, SNAI3, SNCA, SND1, SNRNP25, SNRNP40, SNRPA1, SNRPF, SNU13, SNUPN, SNX1, SNX25, SON, SORBS1, SORT1, SOX4, SOX6, SP1, SP3, SP4, SP5, SPAG5, SPAG7, SPATA24, SPCS3, SPDYA, SPDYC, SPDYE1, SPDYE11, SPDYE13, SPDYE14, SPDYE15, SPDYE16, SPDYE17, SPDYE2, SPDYE21, SPDYE2B, SPDYE3, SPDYE4, SPDYE5, SPDYE6, SPDYE8, SPDYE9, SPINDOC, SPON2, SPOUT1, SPRING1, SPSB3, SPTSSA, SQLE, SREBF1, SREBF2, SRF, SRGAP2, SRGAP2B, SRGAP2C, SRM, SRPRA, SRSF2, SRSF3, SRSF6, SSB, SSBP3, SSR4, SSU72L1, SSU72L2, SSU72L3, SSU72L4, SSU72L5, SSU72L6, SSX1, SSX2, SSX2B, SSX3, SSX4, SSX4B, SSX5, SSX7, ST3GAL5, ST8SIA3, STAM, STARD6, STC2, STEEP1, STIM1, STIP1, STK11, STK16, STK35, STK4, STMN4, STON2, STPG1, STRA8, STRAP, STRIP2, STX5, STX6, STXBP5, SUCO, SUGP1, SUMO4, SUN1, SUN2, SUPT4H1, SUPT7L, SVIP, SYCE3, SYCP3, SYNGAP1, SYNM, TADA2B, TAF1, TAF11L10, TAF11L11, TAF11L12, TAF11L13, TAF11L14, TAF11L2, TAF11L3, TAF11L4, TAF11L5, TAF11L6, TAF11L7, TAF11L8, TAF11L9, TAF1A, TAF1B, TAF1C, TAF1L, TAF6, TAF6L, TAF8, TARBP2, TARS2, TBC1D1, TBC1D10A, TBC1D10B, TBC1D15, TBC1D17, TBC1D32, TBP, TBX18, TCERG1, TCF19, TCP1, TCTA, TDRD3, TDRD9, TDRKH, TECPR1, TECR, TEF, TENM3, TENT4A, TENT5B, TEPSIN, TERB2, TERF2IP, TESK1, TESK2, TEX101, TEX13C, TEX13D, TEX264, TFB1M, THAP10, THAP9, THG1L, THUMPD2, TICRR, TIFA, TIGAR, TIGD3, TIMM17B, TK1, TK2, TLE1, TLE4, TLE6, TM2D2, TM4SF1, TMA7, TMED9, TMEFF2, TMEM170B, TMEM184C, TMEM200B, TMEM205, TMEM218, TMEM232, TMEM25, TMEM256, TMEM60, TMEM63B, TMEM67, TMEM86A, TMEM97, TMSB15A, TMSB15B, TMT1A, TMTC4, TMX2, TNFAIP1, TNFRSF13C, TNFRSF18, TNKS, TNPO2, TNPO3, TOB1, TOE1, TOM1L1, TOM1L2, TOMM20L, TOMM40, TOP2A, TOX4, TP53INP2, TPD52L2, TPRA1, TPRG1L, TPX2, TRADD, TRAFD1, TRAIP, TRANK1, TRAPPC11, TRAPPC2B, TRAPPC6A, TRAPPC8, TREM1, TREM2, TRIB1, TRIM2, TRIM36, TRIM37, TRIM45, TRIM59, TRIM68, TRIOBP, TRIP11, TRIQK, TRIR, TRMT6, TROAP, TRPT1, TSLIG2, TSLIG3A, TSLIG3C, TSPAN13, TSPAN3, TSPAN31, TSPAN33, TSPAN5, TSPYL2, TSSK1B, TTC12, TTC9C, TTF2, TTI2, TUBA1B, TUBA1C, TUBA3D, TUBB4B, TXNIP, TXNL1, TXNL4B, TYK2, TYSND1, TYW1, TYW1B, UACA, UBALD2, UBB, UBD, UBE2B, UBE2G2, UBE2QL1, UBE2S, UBE2U, UBFD1, UBN2, UBP1, UBTD1, UBTFL1, UBXN11, UFD1, UGP2, UHRF1, UNC13B, UNCX, UPF2, UQCC1, UQCC3, USF3, USHBP1, USP1, USP10, USP14, USP16, USP2, USP32, USP39, USP49, USP54, USP6, UVRAG, VAMP1, VASH2, VCP, VDAC3, VEZT, VKORC1L1, VMA22, VMAC, VPS13C, VPS16, VPS26B, VPS37C, VPS53, VSIG10L, WARS1, WBP1, WDR12, WDR17, WDR19, WDR25, WDR46, WDR59, WDR82, WFS1, WHR1, WLS, WNT3, XAB2, XRCC3, XRCC4, YBX2, YDJC, YIF1B, YJEFN3, YJU2, YME1L1, YOD1, YPEL2, YTHDC2, YWHAB, YWHAQ, ZBTB5, ZBTB9, ZC3H14, ZCCHC17, ZCCHC2, ZDHHC24, ZFAND4, ZFP3, ZFP91, ZFYVE19, ZFYVE21, ZFYVE9, ZIC1, ZIC3, ZIC5, ZKSCAN8, ZMAT4, ZMYND19, ZMYND8, ZNF213, ZNF217, ZNF263, ZNF274, ZNF280B, ZNF281, ZNF287, ZNF311, ZNF322, ZNF367, ZNF37A, ZNF444, ZNF516, ZNF526, ZNF574, ZNF597, ZNF608, ZNF654, ZNF687, ZNF768, ZNF784, ZNF8, ZNF827, ZNF830, ZNHIT3, ZNRF2, ZRANB1, ZSCAN2, ZSCAN26, ZSWIM1, ZSWIM3, ZSWIM4

Column: 41467_2020_18508_MOESM11_ESM.xlsx-8cell_OTX-Unnamed_1
Caption: they translocate into the nucleus at the early 1-cell stage in mice39 and the 4-to-**8**  Supplementary Data 8
Genes (659): ABHD14B, ABHD3, ABHD8, ACBD4, ACOT7, ACSM3, ACTR5, ACVR2B, ADAR, AFF1, AFF4, AFG2B, AGBL5, AGTPBP1, AK7, AKR1C4, ALDH4A1, ALDOB, ALKBH1, ALX1, AMD1, AMDHD1, AMIGO2, ANKRD34B, ANKRD44, ANO3, ARHGAP18, ARHGAP26, ARHGEF4, ARL9, ARNT, ASB6, ATCAY, ATF1, ATG14, ATG3, ATP10A, ATP13A5, ATP5MC3, AVL9, B4GALT6, BBS2, BBS7, BFAR, BHLHE41, BICDL1, BLOC1S1, BLTP3A, BLTP3B, BMI1, BMPR2, BRCA1, BRD10, BRD8, BRDT, BRF1, BTBD10, BTBD3, BZW1, CAB39L, CABP4, CADM3, CADPS2, CANX, CASP8AP2, CASR, CBLN2, CBX3, CCAR1, CCDC12, CCDC136, CCDC141, CCDC27, CCDC39, CCDC9, CCNH, CCSAP, CD3D, CD3G, CD44, CD82, CDC123, CDC42EP3, CDC50B, CDC7, CDCA8, CDK17, CDK6, CDR2, CEBPZOS, CELF6, CENPK, CENPS, CENPU, CEP128, CEP135, CEP55, CFAP299, CFI, CGN, CHMP2A, CISD2, CLINT1, CNDP1, CNOT1, CNOT6L, CNRIP1, CNTFR, CNTLN, COG6, COG8, COIL, COL17A1, COMMD1, COQ3, COXFA4L2, CPEB1, CPLX3, CPSF2, CPT1A, CREB3, CREB3L1, CRK, CROT, CRYBG2, CRYBG3, CSNK1G3, CSRP2, CUX1, CXCL3, CXCR4, CYP26A1, CYP27A1, DAAM2, DAW1, DBF4, DCPS, DDX54, DESI1, DHODH, DHRS11, DICER1, DIPK2A, DLX1, DNAJC17, DNAJC25, DNAL1, DNTTIP2, DOCK5, DPF2, DPPA2, DPPA4, DSE, DTHD1, DUSP26, DYNC1LI1, E2F6, EAPP, EDC4, EEF1AKMT3, EI24, EIF1B, EIF2B3, EIF3H, EIF4A2, ELL2, ELOB, ELOVL6, ELOVL7, EMC10, EMSY, ENTREP2, ENTREP3, EPB41L2, EPB41L5, EPG5, EPHX1, EPHX3, ERCC3, ETF1, EVI5, EXOC8, FAM135A, FAM149A, FAM171A2, FAM177A1, FAM187A, FAM204A, FAM234A, FAM89A, FANCC, FASTKD3, FAT4, FBXL12, FBXO36, FBXO45, FDFT1, FDX1, FEM1B, FGD4, FGFBP3, FIBCD1, FLOT2, FMO5, FNTB, FOXI3, FPGS, FRAT2, FRMD3, FRMD4A, FZD6, GABRA1, GARIN5A, GART, GBA3, GCLM, GCN1, GCNT4, GET1, GFOD1, GGTA1, GJD2, GLMN, GLO1, GMPPA, GNB2, GNG12, GNPTAB, GOSR2, GOT2, GPBP1, GPR152, GRIPAP1, GSTCD, GTF2F1, GTF2IRD1, HAP1, HAUS6, HAX1, HBQ1, HCK, HDAC5, HDHD2, HECTD2, HERPUD2, HLF, HMX3, HNRNPA2B1, HOXA9, HSPBAP1, HUNK, ICAM5, IFT25, IL18BP, IMPDH1, INAFM1, INTS12, IQCK, IRAK2, IRAK4, IRF2BP2, IRGQ, IRX3, ITGA2B, ITGAE, JAK3, KAT2B, KDM5A, KHDRBS1, KIF20A, KIF24, KIF2A, KLC2, KLF3, KLHL41, KLK13, KMT2C, KNOP1, LAMP2, LARP4, LCA5L, LENG1, LEPROT, LMO2, LPAR1, LPO, LRBA, LRCH3, LRP12, LRRC28, LRRC42, LRRC58, LSM7, LXN, LZTS1, MAB21L1, MAGOHB, MANBAL, MAPK1IP1L, MARCHF7, MARVELD3, MAT2A, MBIP, MCCC1, MCM10, MCU, MED12, MED17, MED7, MEGF8, MEIOC, METTL1, METTL21A, MFAP1, MICAL3, MIEF2, MKS1, MMUT, MNAT1, MOCS1, MOGS, MRPL11, MRPL34, MRPS10, MRTFB, MT2A, MTIF2, MTR, MTRR, MUL1, MVB12B, NAA30, NAA35, NAAA, NACA, NANOG, NAPEPLD, NBR1, NCOA6, NDUFAF4, NDUFB1, NDUFS4, NHEJ1, NHP2, NIP7, NOB1, NOP53, NOS2, NOVA1, NPEPPS, NPR1, NRM, NSL1, NSMAF, NT5C2, NT5DC1, NUCLEOLIN, NUDT4, NUDT5, NUMB, NUP107, NUP205, OASL, OBI1, OGA, OLIG2, OPTN, OR8D2, OTUD7A, PAIP2B, PAPOLA, PARD3, PARD6G, PATL1, PCDH10, PCED1B, PCYT1B, PDCD2L, PDCL3, PDE4A, PDGFRA, PDIK1L, PDZK1IP1, PEA15, PEX26, PEX7, PGAM5, PGAP4, PGRMC2, PGS1, PHF14, PHF20, PHF23, PHYHD1, PI4KB, PIGZ, PIK3C2A, PITHD1, PITX2, PKHD1L1, PLA2G7, PLAC8, PLCD3, PLXNC1, PNKD, POC1A, POGLUT3, POLD3, POLH, POLR1C, POLR2J, POLR3K, POR, PORCN, PPA1, PPARD, PPM1E, PPP1CB, PPP3CC, PPP4R3C, PPWD1, PPY, PRAF2, PRAME, PRDM14, PRKAR1A, PROS1, PRPF39, PRRX2, PSMA3, PSMD12, PSMD4, PTAR1, PTBP2, PTGIS, PTPN11, PYCR2, QPCT, QTMAN, RAB11FIP2, RALGPS2, RANGRF, RAP1GAP2, RAPH1, RARRES1, RASGEF1A, RBBP4, RBFOX2, RBM10, RBM39, RBM43, RBM6, RC3H1, RCC1, RELN, RGS7BP, RHOBTB3, RHPN2, RIOK2, RITA1, RNF139, RNF141, RNF180, RNF25, RPAP2, RPL26, RPL4, RPP40, RPS27L, RPS6KA1, RPS9, RRM1, RRP15, RRS1, RUFY1, RUSC2, S100A8, SAC3D1, SAFB2, SALL2, SAMD8, SCAF8, SCG3, SEC22B, SELENOK, SEPTIN7, SERINC5, SERPINB8, SETD1A, SFMBT2, SFXN2, SFXN4, SGIP1, SGO1, SH3BP5L, SHB, SHQ1, SLC12A4, SLC12A8, SLC25A27, SLC25A40, SLC2A3, SLC30A10, SLC30A3, SLC35A2, SLC35A5, SLC38A7, SLC39A8, SLC41A2, SLC49A4, SLC51A, SLC68A1, SLC6A5, SLC7A9, SLC9A9, SLIRP, SLU7, SLX9, SMAD6, SMAP2, SMIM20, SNRNP25, SNRPB, SNU13, SOD2, SON, SOS1, SOWAHA, SOX14, SOX15, SPMIP11, SPPL2B, SPRED2, SPRTN, SPRYD7, SRPK2, SRSF12, SRSF3, STK36, STK38, STN1, STPG2, STT3A, SUCLA2, SUDS3, SULT1C4, SUOX, SVEP1, SVIL, SYNC, SYNE1, SYNE3, SYNJ1, TAF1B, TAL1, TAT, TATDN3, TBC1D1, TBC1D10A, TBC1D10B, TBPL1, TDRD1, TECPR1, TEX261, TFIP11, TGFA, THAP11, THAP3, THPO, TIA1, TIMM8A, TINAG, TJP3, TKT, TLK1, TLN1, TM4SF5, TM9SF3, TMCC3, TMEM14A, TMEM171, TMEM192, TMEM222, TMEM33, TMEM37, TMEM53, TMEM70, TMOD4, TMX3, TOB2, TPBG, TRIB1, TRIL, TRIM34, TRIM39, TRMT61B, TRNAU1AP, TSGA10, TSLIG1, TSLIG3A, TSPAN2, TSPAN3, TSPAN9, TSPYL1, TUT1, TUT7, TWF1, TXLNA, UBA1, UBAP2, UBE2G2, UBE2N, UBE4A, UBN2, UCK2, UNK, USH2A, USP26, USP3, USP43, VPS9D1, WDR1, WDR12, WDR53, WDR76, WNT8B, WSCD1, WWP2, XAF1, XPO5, XRCC6, YIPF3, YIPF5, YPEL2, ZBTB3, ZBTB7A, ZC3H18, ZDHHC14, ZDHHC20, ZFYVE19, ZMYM4, ZMYND11, ZNF217, ZNF22, ZNF248, ZNF276, ZNF280B, ZNF300, ZNF318, ZNF554, ZNF575, ZNF576, ZNF609, ZNF618, ZNF770, ZNHIT3, ZSWIM1, ZSWIM2, ZWILCH

Column: 41467_2020_18508_MOESM11_ESM.xlsx-8cell_OTX-Unnamed_2
Caption: they translocate into the nucleus at the early 1-cell stage in mice39 and the 4-to-**8**  Supplementary Data 8
Genes (686): ABCC4, ABHD14B, ABHD3, ABHD8, ACBD4, ACOT6, ACOT7, ACSM3, ACTR5, ACVR2B, ADAR, ADK, AFF1, AFF4, AFG2B, AGBL5, AGTPBP1, AIRIM, AK7, ALDH4A1, ALDOB, ALKBH1, ALX1, AMD1, AMDHD1, AMIGO2, ANKRD34B, ANKRD44, ANO3, APOL1, APOL2, APOL3, APOL4, ARHGAP18, ARHGAP26, ARHGEF4, ARL9, ARNT, ASB6, ATCAY, ATF1, ATG14, ATG3, ATP10A, ATP13A5, ATP5MC3, AVL9, B4GALT6, BBS1, BBS2, BBS7, BFAR, BHLHE41, BICDL1, BLOC1S1, BLTP3A, BLTP3B, BMI1, BMPR2, BRCA1, BRD8, BRDT, BRF1, BST2, BTBD10, BTBD3, BZW1, C12orf60, C1orf174, C2orf42, C6orf136, C7orf57, C8orf48, CAB39L, CABP4, CADM3, CADPS2, CANX, CASP8AP2, CASR, CBLN2, CCAR1, CCDC12, CCDC136, CCDC141, CCDC27, CCDC39, CCDC9, CCNB2, CCNH, CCSAP, CD3D, CD3G, CD44, CD82, CDC123, CDC42EP3, CDC50B, CDC7, CDCA8, CDK17, CDK6, CDR2, CEBPZOS, CELF6, CENPK, CENPS, CENPU, CEP128, CEP135, CEP55, CFI, CHMP2A, CHURC1-FNTB, CISD2, CLIC6, CLINT1, CLMB, CNDP1, CNOT1, CNOT6L, CNRIP1, CNTFR, CNTLN, COG6, COG8, COIL, COL17A1, COMMD1, COMMD3-BMI1, COQ3, COXFA4L2, CPEB1, CPLX3, CPNE4, CPSF2, CPT1A, CREB3, CREB3L1, CRK, CROT, CRYBG2, CRYBG3, CSNK1G3, CSRP2, CUX1, CXCR4, CYP26A1, CYP27A1, DAAM2, DBF4, DCPS, DDA1, DDX54, DESI1, DHODH, DHRS11, DICER1, DIPK2A, DLX1, DMD, DNAJC17, DNAJC25, DNAJC25-GNG10, DNTTIP2, DOCK5, DPF2, DPPA2, DPPA4, DSE, DTHD1, DUSP26, DYNC1LI1, E2F6, EAPP, EDC4, EEF1AKMT3, EI24, EIF1B, EIF2B3, EIF3H, ELL2, ELOB, ELOVL6, ELOVL7, EMC10, EMSY, ENTREP2, ENTREP3, EPB41L2, EPB41L5, EPG5, EPHX1, EPHX3, ERCC3, ETF1, EVI5, EXOC8, EZHIP, FAM135A, FAM149A, FAM171A2, FAM177A1, FAM187A, FAM204A, FAM234A, FAM89A, FANCC, FASTKD3, FAT4, FBXL12, FBXO36, FBXO45, FDFT1, FDX1, FEM1B, FGD4, FIBCD1, FLOT2, FMO5, FNTB, FOXI3, FPGS, FRAT2, FRMD3, FRMD4A, FTCDNL1, FZD6, GABRA1, GARIN5A, GART, GBA3, GCLM, GCN1, GCNT4, GET1, GFOD1, GJD2, GLMN, GLO1, GMPPA, GNB2, GNG12, GNPTAB, GOSR2, GOT2, GPBP1, GPR152, GRIPAP1, GSTCD, GTF2F1, GTF2F2, GTF2IRD1, GUSB, H3C10, H4C12, HAP1, HAUS6, HAX1, HBQ1, HCK, HDAC5, HDHD2, HECTD2, HERPUD2, HLF, HMX3, HNRNPA2B1, HS3ST4, HSPBAP1, HUNK, HYDIN, ICAM5, IFT25, IL18BP, IMPDH1, INAFM1, INTS12, IQCK, IRAK2, IRAK4, IRF2BP2, IRGQ, IRX3, ITGA2B, ITGAE, JAK3, KAT2B, KAZN, KDM5A, KHDRBS1, KIF20A, KIF24, KIF2A, KLC2, KLF3, KLHL41, KLK13, KMT2C, KNOP1, LAMP2, LARP4, LCA5L, LENG1, LEPROT, LMO2, LPAR1, LPO, LRBA, LRCH3, LRP12, LRRC28, LRRC42, LRRC58, LSM7, LXN, LZTS1, MAB21L1, MAGOHB, MANBAL, MAPK1IP1L, MARCHF7, MARVELD3, MAT2A, MBIP, MCCC1, MCM10, MCU, MED12, MED17, MED7, MEGF8, MEIOC, METTL1, METTL21A, MFAP1, MICAL3, MIEF2, MKS1, MMUT, MNAT1, MOCS1, MOGS, MRPL11, MRPL34, MRPS10, MRTFB, MTIF2, MTR, MTRR, MUL1, MVB12B, NAA30, NAA35, NAAA, NACA, NANOG, NANOGP8, NAPEPLD, NBR1, NCOA6, NDUFAF4, NDUFB1, NDUFS4, NHEJ1, NHP2, NIP7, NOB1, NOP53, NOS2, NOVA1, NPEPPS, NPR1, NRM, NSL1, NSMAF, NT5C2, NT5DC1, NUCLEOLIN, NUDT4, NUDT4B, NUDT5, NUMB, NUP107, NUP205, OASL, OBI1, OGA, OLIG2, OPTN, OR8D2, OTUD7A, PAIP2B, PAPOLA, PARD3, PARD6G, PATL1, PCDH10, PCED1B, PCYT1B, PDCD2L, PDCL3, PDE4A, PDGFRA, PDIK1L, PDZK1IP1, PEA15, PEX26, PEX7, PGAM5, PGAP4, PGRMC2, PGS1, PHF14, PHF20, PHF23, PHYHD1, PI4KB, PIK3C2A, PITHD1, PITX2, PKHD1L1, PLA2G7, PLCD3, PLXNC1, PNKD, POC1A, POGLUT3, POLH, POLR1C, POLR3K, POR, PORCN, PPA1, PPARD, PPM1E, PPP1CB, PPP3CC, PPP4R3C, PPWD1, PPY, PRAF2, PRAME, PRDM14, PRKAR1A, PROS1, PRPF39, PRRX2, PSMA3, PSMD12, PSMD4, PTAR1, PTBP2, PTGIS, PTPN11, PYCR2, QPCT, QTMAN, RAB11FIP2, RAET1G, RAET1L, RALGPS2, RANGRF, RAP1GAP2, RAPH1, RARRES1, RASGEF1A, RBBP4, RBFOX2, RBM10, RBM39, RBM43, RBM6, RC3H1, RCC1, RDH16, RELN, RGS7BP, RHOBTB3, RHPN2, RIOK2, RITA1, RNF139, RNF141, RNF180, RNF25, RPAP2, RPL26, RPL4, RPP40, RPS27L, RPS6KA1, RPS9, RRM1, RRP15, RRS1, RUFY1, RUSC2, S100A8, SAC3D1, SAFB2, SALL2, SAMD8, SCAF8, SCG3, SEC22B, SELENOK, SEPTIN7, SERINC5, SERPINB8, SETD1A, SFMBT2, SFXN2, SFXN4, SGIP1, SGO1, SH3BP5L, SHB, SHQ1, SLC12A4, SLC12A8, SLC25A27, SLC25A40, SLC30A10, SLC30A3, SLC35A2, SLC35A5, SLC38A7, SLC39A8, SLC41A2, SLC49A4, SLC51A, SLC68A1, SLC6A5, SLC7A9, SLC9A9, SLU7, SLX9, SMAD6, SMAP2, SMIM20, SNRNP25, SNRPB, SNRPE, SNU13, SON, SOS1, SOX14, SOX15, SPMIP11, SPPL2B, SPRED2, SPRTN, SPRYD7, SRPK2, SRSF12, SRSF3, STK36, STN1, STPG2, STT3A, SUCLA2, SUDS3, SULT1A1, SULT1A2, SUOX, SVEP1, SVIL, SYNC, SYNE1, SYNE3, SYNJ1, TAF1B, TAL1, TAT, TATDN3, TBC1D1, TBC1D10A, TBC1D10B, TBP, TBPL1, TDRD1, TECPR1, TFIP11, TGFA, THAP11, THAP3, THPO, TIA1, TIMM8A, TINAG, TJP3, TKT, TLK1, TLN1, TM4SF19, TM4SF5, TM9SF3, TMCC3, TMEM14A, TMEM171, TMEM192, TMEM222, TMEM33, TMEM37, TMEM53, TMEM70, TMOD4, TMX3, TOB2, TPBG, TRIB1, TRIL, TRIM34, TRIM39, TRIM43, TRIM43B, TRIM6-TRIM34, TRMT61B, TRNAU1AP, TSGA10, TSLIG1, TSLIG3A, TSPAN2, TSPAN3, TSPAN9, TSPYL1, TUT1, TUT7, TWF1, TXLNA, UBA1, UBAP2, UBE2G2, UBE4A, UBN2, UCK2, ULBP1, ULBP2, ULBP3, UNK, USH2A, USP29, USP3, USP43, VN1R4, VPS9D1, WDR1, WDR12, WDR36, WDR53, WDR76, WNT8B, WSCD1, WWP2, XAF1, XPO5, XRCC6, YIPF3, YIPF5, YPEL2, ZBTB3, ZBTB7A, ZC3H18, ZDHHC14, ZDHHC20, ZFYVE19, ZMYM4, ZMYND11, ZNF217, ZNF22, ZNF248, ZNF276, ZNF280B, ZNF300, ZNF318, ZNF554, ZNF575, ZNF576, ZNF609, ZNF618, ZNF770, ZNHIT3, ZSWIM1, ZSWIM2, ZWILCH
